Paper: PMC8621731
Gene lists read by software from the paper's tables and supplementary files (Rummagene). Names were converted to human gene symbols, whatever the organism studied; row order is not kept.

Column: pathogens-10-01449.nxml--Coded_Protein
Caption: cell transcription and translation functions. The primer sequences of these proteins were shown in **Table 3**  Primer sequences of the target genesGAPDHEIF2SRP68SERBP1RPL35AEGFTGF-β
Genes (5): RPS26, RPL35, RTN4, RPL21, RPS23
